Paper: PMC9650890
Source: Rummagene, which extracts columns of genes from supplementary tables. Genes are given as human symbols even where the study used another organism, and not in the table's order.

Column: 12885_2022_10166_MOESM14_ESM.xlsx-Pan-cancer-Gene_Symbol; 12885_2022_10166_MOESM14_ESM.xlsx-Statistic-Supplementary_Table_2_The_results_of_expression_differences_for_pan-cancer_analysis
Caption: all the 76 NRGs were abnormally expressed in one or more tumors (Supplementary Table **2**)  Additional file 14: Supplementary Table 2. The results of expression differences for pan-cancer analysis
Genes (76): FADD, TNFRSF1A, CD40, DIABLO, FAS, RIPK1, GATA3, ALDH2, TERT, USP22, HSP90AA1, BRAF, TARDBP, ZBP1, PANX1, ALK, OTULIN, TNF, MAP3K7, STAT3, EZH2, IPMK, LEF1, SLC39A7, NR2C2, BNIP3, FASLG, HSPA4, MLKL, TNFSF10, STUB1, SIRT3, TSC1, HDAC9, SQSTM1, HMGB1, CYLD, TRAF2, CFLAR, MPG, BCL2L11, IDH1, TNFRSF21, MYC, TRIM11, CASP8, PLK1, RIPK3, MYCN, IDH2, PGAM5, ATRX, ID1, TLR3, HAT1, CDKN2A, NDRG2, APP, SPATA2, SIRT1, TNFRSF1B, MAPK8, BACH2, KLF9, ITPK1, RIGI, DNMT1, TLR4, TLR2, FLT3, EGFR, RNF31, BCL2, CXCL1, SIRT2, AXL

Column: 12885_2022_10166_MOESM15_ESM.xlsx-Pan-cancer-Supplementary_Table_3_The_results_of_Univariate_Cox_regression_analysis_for_pan-cancer
Caption: analysis was performed on the NRGs to gain prognostic NRGs. The pan-cancer analysis revealed RNF**3**  Additional file 15: Supplementary Table 3. The results of Univariate Cox regression analysis for pan-cancer
Genes (73): MPG, HAT1, TNFRSF1B, MYCN, HSPA4, EZH2, TLR3, HSP90AA1, STAT3, MAPK8, BNIP3, ITPK1, SIRT1, MAP3K7, FLT3, RIGI, TNFRSF21, TARDBP, CYLD, APP, BCL2L11, CXCL1, CASP8, SIRT2, PLK1, CDKN2A, TERT, CD40, IPMK, TRAF2, AXL, RIPK3, IDH2, STUB1, TRIM11, MYC, TNFRSF1A, PGAM5, KLF9, HMGB1, EGFR, ALK, BRAF, FASLG, NDRG2, RIPK1, TSC1, USP22, TLR4, TNFSF10, FAS, BCL2, FADD, DNMT1, ID1, TLR2, CFLAR, TNF, HDAC9, MLKL, NR2C2, LEF1, ATRX, SIRT3, OTULIN, SQSTM1, ZBP1, IDH1, BACH2, ALDH2, GATA3, DIABLO, PANX1
